Paper: PMC5400378
Source: Rummagene, which extracts columns of genes from supplementary tables. Genes are given as human symbols even where the study used another organism, and not in the table's order.

Column: msw241.nxml--Subtype
Caption: (supplementary table S4, Supplementary Material online). The average for each subtype is shown in **Table 1**  Frequency of Indels Averaged by SubtypeH1.1H1.2H1.3H1.4H1.5
Genes (5): H1-3, H1-1, H1-5, H1-4, H1-2
